Gene lists read by software from the paper's tables and supplementary files (Rummagene). Names were converted to human gene symbols, whatever the organism studied; row order is not kept.

Genes (200): CCN1, ERO1A, LALBA, TES, SLC6A6, HAS1, ACKR3, AMPD3, PRKCA, CA12, LDHA, NDRG1, GAA, EXT1, HMOX1, SERPINE1, SLC2A3, EGFR, TGFBI, ALDOC, PCK1, PPARGC1A, F3, MT1E, BTG1, CASP6, AKAP12, HSPA5, KLF7, INHA, ZFP36, CDKN1C, NAGK, RBPJ, MXI1, SDC3, TNFAIP3, CP, TKTL1, PGF, PGAM2, SLC37A4, ZNF292, ERRFI1, IGFBP3, B4GALNT2, PFKL, PGM1, FOS, HOXB9, SELENBP1, ISG20, CCN2, LOX, UGP2, NEDD4L, PFKP, PKLR, GPC3, TPBG, GRHPR, BGN, VLDLR, HACL2, ANXA2, LARGE1, SCARB1, CHST2, PPP1R15A, SAP30, DTNA, GALK1, PIM1, MAP3K1, ANGPTL4, STC2, PPP1R3C, CDKN1B, JUN, SLC25A1, SRPX, KDM3A, KIF5A, PGM2, EDN2, MAFF, MT2A, BRS3, TIPARP, TPST2, FOSL2, GCNT2, PDGFB, GAPDHS, GPC1, VHL, STBD1, GCK, KLF6, RORA, CAVIN3, NFIL3, CSRP2, PHKG1, PGK1, GPC4, HDLBP, DDIT3, GPI, CHST3, MYH9, FOXO3, GLRX, EFNA1, NCAN, CXCR4, P4HA1, HS3ST1, ENO2, NR3C1, SDC2, FBP1, KLHL24, SLC2A5, VEGFA, PLAUR, CAV1, CCNG2, PFKFB3, PAM, ALDOB, AK4, IDS, PDK3, TGFB3, ETS1, ENO1, PRDX5, WSB1, IRS2, LXN, TPI1, DDIT4, PYGM, STC1, P4HA2, BNIP3L, GBE1, BCL2, FAM162A, KDELR3, ATF3, COL5A1, PLAC8, XPNPEP1, NOCT, HK2, PLIN2, ANKZF1, PNRC1, ENO3, ATP7A, RRAGD, BCAN, IER3, TGM2, NDST2, PDK1, ADORA2B, SULT2B1, LDHC, NDST1, DUSP1, MIF, ADM, PKP1, SIAH2, BHLHE40, CAVIN1, SLC2A1, CCN5, CDKN1A, ALDOA, TPD52, EFNA3, IL6, S100A4, B3GALT6, IGFBP1, JMJD6, HEXA, PPFIA4, GAPDH, SDC4, DCN, GYS1, TMEM45A, HK1, CITED2, DPYSL4
Column: Table3.XLS-tcga_hypoxiaExp-id
Caption: Click here for additional data file

Paper: PMC8634728
